Paper: PMC4123094
Gene lists read by software from the paper's tables and supplementary files (Rummagene). Names were converted to human gene symbols, whatever the organism studied; row order is not kept.

Column: cddis2014303x1.doc-1-Gene_Name
Caption: Click here for additional data file
Genes (7): AR, EGF, GAPDH, GRB2, PRRT2, RASA1, SHC1
